Paper: PMC6127080
Source: Rummagene, which extracts columns of genes from supplementary tables. Genes are given as human symbols even where the study used another organism, and not in the table's order.

Column: 41375_2018_191_MOESM4_ESM.docx-0-Gene; 41375_2018_191_MOESM3_ESM.docx-0-Gene
Caption: Among the **3**  Supplementary Table 3
Genes (55): UBD, UBAP2, PNPLA1, FOCAD, IFT74, SH2B3, TMIGD2, TAP2, CNTLN, CER1, JAK3, RPL10A, PALM3, ELL, ZNF165, FCER2, IFNK, RGL3, NKAPL, SLC17A3, PEX6, ZSCAN23, MUC16, OR2W1, RRP36, SLC26A8, WHR1, DNAJC13, SKIC2, HUS1B, ATXN1, NOTCH4, SAFB2, GPX6, BMP6, ZNF311, RIGI, MUC22, TREML2, GRIP1, CDSN, HFE, APC2, RASAL3, CBL, MTAP, GTF2H4, ATG7, PGBD1, TEK, JAK2, POM121L2, MBD3L4, FREM1, KANK1

Column: 41375_2018_191_MOESM5_ESM.docx-0-Gene
Caption: Among the 373 variants, the 173 (**4**)  Supplementary Table 4
Genes (45): MVB12A, OR1I1, CATSPERD, F2RL3, C3, FCHO1, DOCK6, GCDH, RDH8, ZSCAN23, COL11A2, ZNF443, CYP4F3, KLHDC3, PRTN3, SLC26A8, ZNF44, TRAPPC5, MUC16, CCL25, ARRDC2, MUC21, PIAS4, PGBD1, PDE4C, NIBAN3, TLE2, IL12RB1, ANKRD24, PIK3R2, ATP8B3, WDR83OS, CC2D1A, ARHGEF18, CYP4F2, MBD3L2, ANKLE1, SLC17A3, ZNF57, JSRP1, OR10H4, MARCHF2, TNXB, FBN3, COL5A3
